Paper: PMC7580992
Source: Rummagene, which extracts columns of genes from supplementary tables. Genes are given as human symbols even where the study used another organism, and not in the table's order.

Column: pbio.3000871.s001.xlsx-Sheet1-Unnamed_0
Caption: voxels and genes tested. The numerical data used in this figure are included in **S1 Data**  Numerical values (R2 coefficients) related to the radar plot in Fig 1.(XLSX)  Click here for additional data file
Genes (6): NRCAM GRIK1 NUAK1 ROBO1 SFT2D1 DLD
